Paper: PMC12677994
Source: Rummagene, which extracts columns of genes from supplementary tables. Genes are given as human symbols even where the study used another organism, and not in the table's order.

Column: 3705788.f6.xlsx-Supplementary_Table_3-Unnamed_6
Genes (12): APOE ATAD5 CDA DCAF12 GPN1 HSPA4 MGA MST1R MTHFR PML PSMC3 SLC2A9
